Gene lists read by software from the paper's tables and supplementary files (Rummagene). Names were converted to human gene symbols, whatever the organism studied; row order is not kept.

Genes (54): ACE, ADA, ADORA1, ADORA2A, ADORA2B, ADRA1A, ADRA1B, ADRA2A, ADRB1, ADRB2, ALOX5AP, AOC3, ATP1A1, CA1, CA12, CA2, CA4, COL4A2, CYP3A4, DRD1, ELN, ELOVL4, F10, F2, F5, FADS2, HTR2A, HTR2B, HTR2C, HTR4, KCNMA1, NFKB1, NOS2, P2RY12, P4HA1, PDE10A, PDE4A, PDE4D, PDE5A, PPARD, PTGIR, PTGIS, PTGS1, PTGS2, RXRA, SELP, SERPINC1, SLC12A1, SLC6A2, SLC6A3, SLC6A4, SLC8A1, TRPV1, VKORC1
Column: srep29823-s2.xls-Known_Targets-Table_S1_Known_therapeutic_targets_for_the_treatment_of_ischemic_stroke
Caption: Supplementary Dataset 1

Genes (170): ADNP, AHCTF1, ARID1A, ARID1B, ARNT, BAZ2B, BCL11A, BCL11B, BHLHE22, BMAL1, CIC, CLOCK, CREB1, CUX1, CUX2, DACH1, DBP, DLX1, DLX5, DLX6, DMAP1, DRAP1, E2F3, EBF4, ELF1, ELF2, ELK1, EP400, ERG, ESRRA, ETV6, FLI1, FOSB, FOXC1, FOXC2, FOXJ3, FOXK1, FOXK2, FOXO1, FOXO3, FOXP1, FOXP2, FOXP4, GABPA, GATAD1, GATAD2A, GATAD2B, GMEB1, GMEB2, HMBOX1, HMG20A, HMGA1, HMGA2, HMGB2, HMGB3, IRF2, JUN, JUNB, JUND, LEF1, MAFG, MAX, MEF2A, MEF2C, MEF2D, MEIS2, MGA, MLXIP, MNT, MTA1, MTA2, MTA3, MYCN, NEUROD2, NFAT5, NFATC1, NFATC2, NFIA, NFIB, NFIC, NFIX, NFRKB, NFYA, NFYB, NFYC, NKX2-2, NPAS1, NPAS2, NPAS3, NPAS4, NR2C1, NR2C2, NR2F1, NR2F2, NR2F6, NR4A2, NR4A3, NRF1, OTP, PBX1, PBX2, PBX3, PDS5B, PKNOX1, PKNOX2, POU3F1, POU3F2, POU3F3, PROX1, PRR12, RB1, RBL2, RBPJ, RFX1, RFX3, RFX5, RFX7, RFXANK, RXRA, RXRB, RXRG, SALL1, SATB1, SATB2, SIX3, SKI, SMAD3, SMAD4, SMARCA1, SMARCA5, SMARCC1, SMARCC2, SMARCE1, SOX1, SOX10, SOX13, SOX17, SOX2, SOX5, SOX6, SOX8, SRF, SSRP1, TADA2B, TBP, TBR1, TCF20, TCF4, TEAD1, TEAD3, TEF, TERF2, TERF2IP, TFAM, TFDP1, THRA, TOX2, TOX4, TRPS1, UBP1, UBTF, USF1, USF2, WIZ, YEATS4, YY1, ZDHHC13, ZEB2, ZHX1, ZHX2
Column: srep29823-s3.xls-In_Both-GeneSymbol
Caption: Supplementary Dataset 2

Genes (46): ALX4, BAZ2A, BHLHE40, DMRTB1, E2F4, EGR3, ERF, FOXO6, HES1, HIVEP3, HMG20B, JAZF1, KLF13, LHX2, MAZ, MEIS1, MITF, MLX, MXD4, MXI1, NKX2-1, NR3C1, OLIG2, POU2F1, PRRX2, RARB, RERE, RFX2, RYBP, SOX14, SOX21, SOX3, SOX4, SPDEF, SPI1, TCF3, THRB, TRERF1, TSHZ3, VAX1, ZBTB20, ZFP91, ZFX, ZHX3, ZNF148, ZZZ3
Column: srep29823-s3.xls-Only_in_Sham-GeneSymbol
Caption: Supplementary Dataset 2

Genes (16): ARID5B, ATF1, ATF7, CDC5L, CEBPB, CEBPD, FOS, FOSL2, NFIL3, NKX6-2, PRRX1, RELB, TFDP2, TWIST2, ZBTB43, ZSCAN12
Column: srep29823-s3.xls-Only_in_Model-GeneSymbol
Caption: Supplementary Dataset 2

Genes (137): AHCTF1, ARID5B, ARNT, ATF1, ATF7, BAZ2B, BCL11A, BCL11B, BMAL1, CDC5L, CEBPB, CEBPD, CIC, CLOCK, CUX1, DACH1, DBP, DLX1, DLX5, DRAP1, EBF4, ELF1, EP400, ERG, FOS, FOSB, FOSL2, FOXC1, FOXC2, FOXJ3, FOXK1, FOXK2, FOXO1, FOXO3, FOXP2, FOXP4, GATAD1, GATAD2A, GATAD2B, GMEB1, GMEB2, HMG20A, HMGA1, HMGA2, HMGB2, HMGB3, JUN, JUNB, JUND, LEF1, MEF2A, MEF2C, MEF2D, MEIS2, MGA, MLXIP, MNT, MTA1, MTA2, MTA3, MYCN, NFATC1, NFATC2, NFIA, NFIB, NFIC, NFIL3, NFIX, NFYA, NFYB, NFYC, NKX2-2, NKX6-2, NPAS1, NPAS2, NPAS3, NPAS4, NR2F1, NR2F2, NR4A2, NR4A3, NRF1, OTP, PBX1, PDS5B, PKNOX2, POU3F1, POU3F2, POU3F3, PROX1, PRR12, PRRX1, RBL2, RBPJ, RELB, RFX5, RFX7, RFXANK, RXRA, RXRB, SATB1, SATB2, SIX3, SMAD3, SMARCA1, SMARCA5, SMARCC1, SOX1, SOX10, SOX13, SOX2, SOX5, SRF, SSRP1, TADA2B, TBP, TCF4, TEAD1, TEAD3, TEF, TERF2, TFAM, TFDP1, TFDP2, THRA, TOX2, TWIST2, UBP1, UBTF, USF1, YEATS4, YY1, ZBTB43, ZDHHC13, ZHX1, ZHX2, ZSCAN12
Column: srep29823-s3.xls-For_Target_Prediction-Unnamed_1
Caption: Supplementary Dataset 2

Genes (272): ADNP, AHCTF1, ALX4, ARID1A, ARID1B, ARID3A, ARID5B, ARNT, ATF1, ATF7, BAZ2A, BAZ2B, BCL11A, BCL11B, BHLHE22, BHLHE40, BMAL1, BNC2, CDC5L, CEBPB, CEBPD, CIC, CLOCK, CREB1, CSDE1, CUX1, CUX2, DACH1, DBP, DEAF1, DLX1, DLX5, DLX6, DMAP1, DMRTB1, DRAP1, DZIP1L, E2F1, E2F3, E2F4, E2F6, EBF4, EGR3, ELF1, ELF2, ELK1, ELK4, EN2, EP400, ERF, ERG, ESRRA, ETV6, FLI1, FOS, FOSB, FOSL2, FOXC1, FOXC2, FOXG1, FOXJ3, FOXK1, FOXK2, FOXL2, FOXN2, FOXO1, FOXO3, FOXO6, FOXP1, FOXP2, FOXP4, GABPA, GATAD1, GATAD2A, GATAD2B, GBX2, GMEB1, GMEB2, HES1, HEYL, HIVEP3, HLF, HMBOX1, HMG20A, HMG20B, HMGA1, HMGA2, HMGB2, HMGB3, IKZF2, IKZF4, IRF2, JAZF1, JUN, JUNB, JUND, KLF12, KLF13, LEF1, LHX2, MAFG, MAX, MAZ, MEF2A, MEF2C, MEF2D, MEIS1, MEIS2, MGA, MITF, MLX, MLXIP, MNT, MTA1, MTA2, MTA3, MXD1, MXD4, MXI1, MYCN, NEUROD2, NEUROD6, NFAT5, NFATC1, NFATC2, NFATC3, NFIA, NFIB, NFIC, NFIL3, NFIX, NFRKB, NFYA, NFYB, NFYC, NKX2-1, NKX2-2, NKX6-2, NOTO, NPAS1, NPAS2, NPAS3, NPAS4, NR1D1, NR2C1, NR2C2, NR2F1, NR2F2, NR2F6, NR3C1, NR3C2, NR4A2, NR4A3, NRF1, OLIG1, OLIG2, OTP, PAX5, PBX1, PBX2, PBX3, PDS5B, PKNOX1, PKNOX2, POU2F1, POU3F1, POU3F2, POU3F3, PRDM1, PRDM16, PROX1, PRR12, PRRX1, PRRX2, RARB, RB1, RBL2, RBPJ, RELB, RERE, RFX1, RFX2, RFX3, RFX4, RFX5, RFX7, RFXANK, RORA, RXRA, RXRB, RXRG, RYBP, SALL1, SATB1, SATB2, SCRT1, SIX3, SKI, SMAD3, SMAD4, SMAD5, SMARCA1, SMARCA5, SMARCC1, SMARCC2, SMARCE1, SOX1, SOX10, SOX13, SOX14, SOX17, SOX2, SOX21, SOX3, SOX4, SOX5, SOX6, SOX8, SPDEF, SPI1, SRF, SSRP1, STAT3, TADA2B, TBP, TBR1, TCF20, TCF3, TCF4, TEAD1, TEAD3, TEF, TERF2, TERF2IP, TFAM, TFDP1, TFDP2, THRA, THRB, TOX2, TOX4, TRERF1, TRPS1, TSHZ3, TWIST2, UBP1, UBTF, USF1, USF2, VAX1, VDR, WIZ, YBX1, YBX3, YEATS4, YY1, ZBTB16, ZBTB20, ZBTB43, ZDHHC13, ZEB2, ZFP37, ZFP91, ZFX, ZHX1, ZHX2, ZHX3, ZKSCAN1, ZNF148, ZNF512B, ZSCAN12, ZZZ3
Column: srep29823-s7.xls-All_Results-GeneSymbol
Caption: Supplementary Dataset 6

Genes (16): ATF1, DRAP1, ELF2, FOXJ3, GABPA, NFYC, NR2C1, PBX1, PBX2, PBX3, POU3F1, POU3F2, POU3F3, SATB1, SATB2, ZHX2
Column: srep29823-s7.xls-remarkably_changed-GeneSymbol
Caption: Supplementary Dataset 6

Genes (424): ABAT, ABCA1, ABCB11, ABCC8, ABCC9, ABL1, ACAD8, ACADM, ACADS, ACADSB, ACE, ACHE, ACOX1, ACSL3, ACSL4, ADA, ADORA1, ADORA2A, ADORA2B, ADORA3, ADRA1A, ADRA1B, ADRA1D, ADRA2A, ADRA2B, ADRB1, ADRB2, ADRB3, AGTR1, AHR, AKR1C1, AKR1C2, AKR1C3, AKR1D1, ALDH1A1, ALDH1A2, ALDH1A3, ALOX5, ALX4, AMD1, AMY2A, ANPEP, ANXA1, AOC3, AR, ARG2, ARNT, ASL, ASS1, ATF1, ATM, ATP1A1, AVPR1A, AVPR1B, BCL2, BDKRB2, BMAL1, BRAF, CA1, CA2, CACNA1A, CACNA1B, CACNA1C, CACNA1D, CACNA1F, CACNA1G, CACNA1S, CACNA2D2, CACNB1, CACNB2, CACNB3, CACNB4, CACNG1, CALM1, CAMLG, CBS, CCKAR, CCKBR, CCL2, CEBPB, CES1, CFTR, CHRM1, CHRM2, CHRM3, CHRM4, CHRM5, CHRNA2, CHRNA3, CHRNA4, CHRNA7, CHUK, CLCN2, CNR1, CNR2, COL4A2, COMT, CPT1A, CXCR1, CXCR4, CYP17A1, CYP19A1, CYP27B1, CYP2D6, CYP3A5, CYSLTR1, DACH1, DDC, DDR2, DGKA, DGKD, DGKG, DHFR, DHRS4, DLD, DLX1, DMAP1, DRD1, DRD2, DRD3, DRD4, DRD5, EDNRA, EDNRB, EGF, EGR3, ELK1, EPHA2, ERF, ESR1, ESR2, ETV6, F10, F2, F5, FABP2, FASN, FCGR1A, FDXR, FGA, FGB, FGF1, FGF2, FGFR1, FGFR2, FGG, FKBP1A, FLI1, FLT1, FLT3, FLT4, FOLR2, FOLR3, FOSL2, FOXC1, FOXO3, GAA, GABBR1, GABRA1, GABRA3, GABRA4, GABRA5, GABRA6, GABRB3, GABRD, GABRE, GABRG1, GABRG2, GABRQ, GART, GCDH, GFER, GGCX, GLRA3, GMEB2, GNMT, GNRHR, GRIA2, GRIK2, GRIN1, GRIN2A, GRIN2B, GRIN2C, GRIN2D, GSR, GUCY2C, HDAC2, HDAC9, HMGA1, HMGCR, HRH1, HRH2, HSD11B1, HSD17B1, HSD3B1, HSD3B2, HSPA5, HTR1A, HTR1B, HTR1D, HTR2A, HTR2B, HTR2C, HTR4, HTR6, HTR7, IFNG, IKBKB, IL3, IL5, IMPDH1, IMPDH2, ITGA2B, ITGAL, ITGB2, ITGB3, ITPR1, ITPR2, ITPR3, JUN, KCNA1, KCNH2, KCNH6, KCNJ1, KCNJ11, KIT, LEF1, LHCGR, LHX2, LIG3, LIPF, LRAT, MAFG, MAOA, MAP1A, MAP2, MAP4, MAPK1, MAPK11, MAT1A, MAT2A, MAX, MEIS1, MEIS2, MGAM, MITF, MME, MPO, MTA2, MTA3, MTNR1A, MTNR1B, MTR, MTRR, MTTP, NEUROD2, NFATC1, NFATC2, NFIX, NFKB1, NFKB2, NFKBIA, NFYB, NFYC, NKX2-1, NOS3, NPAS2, NR1H4, NR3C1, NR3C2, NRF1, NT5E, NTRK1, OLIG1, OPRD1, OPRK1, OPRM1, P2RY12, PAH, PBX1, PBX2, PBX3, PDE10A, PDE1A, PDE1B, PDE1C, PDE2A, PDE3A, PDE3B, PDE4A, PDE4B, PDE4C, PDE4D, PDE5A, PDE6A, PDE6B, PDE6C, PDE7B, PDE8B, PDGFRA, PDGFRB, PGR, PIK3CA, PIK3CB, PIK3CD, PIK3R1, PIK3R2, PIK3R3, PKNOX1, PLA2G1B, PLA2G2A, PLA2G2E, PLA2G4A, PNLIP, PNP, POR, POU2F1, POU3F1, POU3F2, PPARA, PPARG, PPIA, PPP2CA, PPP2CB, PRKAA1, PRKAA2, PRKAB1, PRKAB2, PRKAG1, PRKAG2, PRKAG3, PRKCA, PRKCB, PRKCD, PRKCE, PRKCG, PRKCI, PRKCQ, PRKCZ, PRKDC, PRLR, PRNP, PRRX1, PTGER1, PTGER2, PTGER3, PTGER4, PTGFR, PTGIR, PTGS1, PTGS2, RAF1, RARA, RARB, RBP1, RDH12, RET, RFX1, RFX2, RFX5, RFXANK, RNASE3, RPS6KA3, RXRA, RXRB, RYR1, S100A1, S100A12, S100A2, S100B, S100P, SATB1, SCARB1, SCN1A, SCN1B, SCN2A, SCN3B, SCN5A, SCN7A, SELP, SERPINC1, SERPIND1, SHBG, SKI, SLC12A1, SLC12A2, SLC12A4, SLC18A1, SLC2A2, SLC5A1, SLC6A1, SLC6A2, SLC6A3, SLC6A4, SLC7A1, SLC7A2, SLC7A3, SMAD3, SMAD4, SMARCE1, SMPD1, SOAT1, SOX10, SRD5A2, SSTR1, SSTR2, SSTR3, SSTR5, TAT, TEK, TERF2, THBD, TNNC1, TOP1, TOP1MT, TOP2A, TP53, TPO, TUBA4A, TUBB, TUBB3, USF1, USF2, YARS1
Column: srep29823-s5.xls-Sheet1-Table_S4_Interactions_in_the_transcription_factors-putative_targets-known_therapeutic_targets_network
Caption: Supplementary Dataset 4

Genes (451): ABAT, ABCB1, ABCC8, ABCC9, ABL1, ACAD8, ACADM, ACADS, ACADSB, ACAT1, ACE, ACE2, ACHE, ACOX1, ACSL3, ACSL4, ADA, ADORA1, ADORA2A, ADORA2B, ADORA3, ADRA1A, ADRA1B, ADRA1D, ADRA2A, ADRA2B, ADRA2C, ADRB1, ADRB2, ADRB3, AGTR1, AHR, AIFM1, AKR1C2, AKR1C3, AKR1D1, ALDH1A3, ALDH5A1, ALOX5, ANPEP, ANXA1, AOC3, AR, ASS1, ATF1, ATIC, ATM, ATP1A1, AVPR1A, AVPR1B, AVPR2, BCHE, BCL2, BDKRB2, BMAL1, BRAF, CA1, CACNA1A, CACNA1C, CACNA1D, CACNA2D2, CACNB1, CACNB2, CACNB3, CACNB4, CACNG1, CALM1, CCKBR, CEBPB, CFTR, CHRM1, CHRM2, CHRM3, CHRM4, CHRM5, CHRNA4, CHRNA7, CHRNB4, CHUK, CLCN2, CNR1, CNR2, COL4A2, COMT, CPT1A, CXCR1, CXCR4, CYB5R3, CYP17A1, CYP19A1, CYP2D6, CYP3A5, DACH1, DAO, DDC, DDR2, DGKD, DGKG, DHRS4, DLD, DLX6, DRAP1, DRD1, DRD2, DRD3, DRD4, DRD5, EDNRB, EGF, ELK1, ELN, ESR1, ESR2, ESRRG, F10, F12, F2, F5, FABP2, FASN, FCGR1A, FGA, FGB, FGF1, FGF2, FGFR2, FGG, FKBP1A, FLI1, FLT1, FLT3, FLT4, FOLR3, FOXO3, FOXP1, GAA, GABBR1, GABPA, GABRA1, GABRA3, GABRA4, GABRA5, GABRA6, GABRB2, GABRB3, GABRG1, GABRG2, GABRG3, GABRQ, GART, GATAD2A, GCDH, GFER, GGCX, GLO1, GMEB2, GNRHR, GRIA2, GRIK2, GRIN1, GRIN2A, GRIN2B, GRIN2C, GRIN2D, GSR, GUCY2C, HDAC2, HDAC9, HMG20A, HMGA1, HRH1, HRH2, HSD11B1, HSD17B1, HSD3B2, HSPA5, HTR1B, HTR1D, HTR2A, HTR2B, HTR2C, HTR4, HTR6, HTR7, IFNG, IKBKB, IL3, IL5, IMPDH1, IMPDH2, ITGA2B, ITGAL, ITGB2, ITGB3, ITPR1, ITPR2, ITPR3, IVD, JAZF1, JUN, KARS1, KCNA1, KCNH2, KCNH6, KCNH7, KCNJ1, KCNJ11, KCNJ5, KCNJ8, KDR, KIT, LDLR, LEF1, LHCGR, LIG3, LIPF, LPL, MAFG, MAOA, MAP1A, MAP2, MAP4, MAPK1, MAPK11, MAPT, MAT1A, MAT2A, MEIS2, MGAM, MITF, MLX, MME, MPL, MPO, MTA2, MTA3, MTNR1B, MTR, MTRR, MUC2, NEUROD2, NFAT5, NFATC1, NFATC2, NFIX, NFKB1, NFKB2, NFKBIA, NFYB, NFYC, NOS1, NOS3, NPAS2, NQO1, NQO2, NR1H4, NR2C2, NR3C1, NR3C2, NTRK1, OGDH, OPRD1, OPRK1, OPRM1, P2RY12, PAH, PBX1, PBX2, PBX3, PDE10A, PDE1A, PDE1B, PDE1C, PDE2A, PDE3A, PDE3B, PDE4A, PDE4B, PDE4C, PDE4D, PDE5A, PDE6A, PDE6B, PDE6C, PDE7A, PDE7B, PDE8A, PDE8B, PDE9A, PDGFRA, PDGFRB, PDXK, PGR, PIK3CA, PIK3CB, PIK3CD, PIK3R1, PIK3R2, PIK3R3, PISD, PKNOX1, PKNOX2, PLA2G1B, PLA2G2A, PLA2G2E, PLA2G4A, PLAT, PNLIP, PNP, POR, POU2F1, POU3F1, POU3F2, POU3F3, PPARG, PPIA, PPIF, PPP2CA, PPP2CB, PRKAA2, PRKAB1, PRKAB2, PRKAG1, PRKAG2, PRKAG3, PRKCA, PRKCB, PRKCD, PRKCE, PRKCG, PRKCI, PRKCQ, PRKCZ, PRKDC, PRLR, PRNP, PRRX1, PTDSS1, PTGER2, PTGER3, PTGER4, PTGFR, PTGIR, PTGIS, PTGS1, PTGS2, RAF1, RARA, RARB, RBP1, RDH11, RDH5, RET, RFX1, RFX2, RFX5, RFXANK, RPL3, RPS6KA3, RXRA, RXRB, RXRG, RYR1, S100A1, S100A12, S100A13, S100A2, S100B, S100P, SATB1, SATB2, SCARB1, SCN10A, SCN1A, SCN1B, SCN2B, SCN3B, SCN4A, SCN4B, SCN5A, SCN8A, SELP, SERPIND1, SHBG, SI, SIX3, SKI, SLC12A1, SLC12A2, SLC12A4, SLC12A5, SLC18A1, SLC18A2, SLC5A1, SLC5A2, SLC6A1, SLC6A2, SLC6A3, SLC6A4, SLC7A2, SLC7A3, SLC7A4, SMAD3, SMAD4, SMARCA5, SMARCC1, SMARCE1, SOAT1, SOAT2, SOX10, SOX6, SPDEF, SRD5A1, SRD5A2, SSTR1, SSTR2, SSTR3, SSTR5, TBR1, TBXAS1, TCF20, TCF4, TEAD3, TEK, TERF2IP, TH, THBD, THRA, THRB, TNF, TNNC1, TNNC2, TOP1, TOP2A, TOP2B, TP53, TPMT, TPO, TUBA4A, TUBB, TUBB1, TXNRD1, TYMS, USF1, USF2, VDR, VKORC1, XDH, YARS1, YEATS4, ZHX1
Column: srep29823-s5.xls-Sheet1-Unnamed_1
Caption: Supplementary Dataset 4

Genes (175): ABCC8, ABL1, ACADM, ACAT1, ACSL4, ADA, ADORA1, ADORA2A, ADORA3, ADRA1A, ADRA1B, ADRA1D, ADRA2A, ADRB1, ADRB2, ADRB3, AGTR1, ALDH1A2, ANPEP, AOC3, AR, ATF1, ATP1A1, AVPR1A, BCL2, BDKRB2, CA1, CACNA1A, CACNA1C, CACNA1D, CACNB1, CACNB3, CALM1, CCL2, CEBPB, CFTR, CHRNA4, CHUK, COL4A2, COMT, CPT1A, CXCR4, CYP17A1, CYP19A1, DDC, DGKA, DGKG, DHRS4, DRD1, DRD2, DRD3, DRD4, DRD5, ESR1, ESR2, ETV6, FASN, FGF1, FGFR1, FLT1, FLT3, FOXO3, GAA, GABRA1, GABRA3, GABRA5, GABRG2, GFER, GGCX, GNRHR, GRIA2, GRIN2B, GRIN2D, GUCY2C, HDAC2, HDAC9, HSD11B1, HSD3B1, HSPA5, HTR1A, HTR1B, HTR1D, HTR2A, HTR2B, HTR2C, HTR7, IFNG, IKBKB, IL3, IL5, ITGA2B, ITGB2, ITGB3, ITPR1, JUN, KDR, KIT, MAOA, MAPK1, MME, MPL, MTA3, NFKB1, NFKB2, NFKBIA, NFYB, NOS3, NQO1, NR1H4, NR3C1, NT5E, NTRK1, OPRM1, P2RY12, PBX1, PDE1A, PDE1C, PDE4D, PDE6A, PDE6B, PDGFRA, PDGFRB, PGR, PIK3CA, PIK3CB, PIK3CD, PIK3R1, PLA2G1B, PLA2G4A, PNP, POU2F1, PPARG, PPP2CB, PRKAA1, PRKAA2, PRKAB1, PRKAB2, PRKCA, PRKCB, PRKCD, PRKCE, PRKCG, PRKCQ, PRKDC, PTGER1, PTGFR, PTGIR, PTGS2, RAF1, RARA, RARB, RFX1, RFX5, RXRA, RXRB, RYR1, S100B, SCN1A, SCN8A, SLC6A3, SLC6A4, SMAD3, SMAD4, SSTR1, SSTR2, SSTR3, TAT, TEK, THRA, TOP2A, TOP2B, TP53, TUBB, USF1, VDR
Column: srep29823-s6.xls-Sheet1-Table_S5_Topological_features_of_the_major_nodes_in_the_transcription_factors-putative_targets-known_therapeutic_targets_network
Caption: Supplementary Dataset 5

Paper: PMC4949467
